Gene lists read by software from the paper's tables and supplementary files (Rummagene). Names were converted to human gene symbols, whatever the organism studied; row order is not kept.

Genes (6): BAD, BBC3, BCL2L11, BID, BMF, HRK
Column: 41419_2024_6707_MOESM1_ESM.pdf-1-BH3_peptides

Genes (8): BAK1, BAX, BBC3, BCL2L11, BID, CLPB, OPA1, PMAIP1
Column: 41419_2024_6707_MOESM1_ESM.pdf-2-Protein

Paper: PMC11082225
